Paper: PMC9095711
Source: Rummagene, which extracts columns of genes from supplementary tables. Genes are given as human symbols even where the study used another organism, and not in the table's order.

Column: 41419_2022_4866_MOESM3_ESM.xls-BMVEC-Well_Position
Caption: Fig. 5F-ChIP
Genes (23): ACKR2, ARHGEF15, ATP5PF, BAG6, C2, C3, C4A, C6orf47, DIO2, DIO3, ELSPBP1, F10, F11, F12, F2, F3, F5, H1-0, HMX1, HSPB8, MAB21L3, RLN2, TWF1
